Paper: PMC12008840
Source: Rummagene, which extracts columns of genes from supplementary tables. Genes are given as human symbols even where the study used another organism, and not in the table's order.

Column: 12920_2025_Article_2141.nxml-Table_4-Gene
Genes (30): ANKRD11, ATP7A, BICRA, CA8, CDKL5, CREBBP, CYFIP2, EP300, FGFR1, FGFR2, GNAS, GRIN2B, LAMA2, LETM1, MAGEL2, MECP2, MED13L, MMACHC, MMUT, MTOR, NF1, OCRL, POLG, SCN1A, SETD2, SLC2A1, SLC6A8, STXBP1, TAF1, TUBB3

Column: 12920_2025_2141_MOESM1_ESM.docx-2-Gene
Genes (36): BICRA, BPTF, CACNA1E, CHD2, CNOT1, CNOT3, DEPDC5, DYNC1H1, GRIA3, GRIN2A, GRM1, HCN1, HECW2, HK1, KAT6A, KCNA2, KMT2C, KMT2D, MAGEL2, MED13L, NIPBL, NLGN4X, NR2F1, NTRK2, PDE4D, RAF1, RAI1, RBBP8, SCN2A, SETD1B, SPEN, SPTAN1, SPTBN1, TGFBR2, USP7, ZNF292
